Gene lists read by software from the paper's tables and supplementary files (Rummagene). Names were converted to human gene symbols, whatever the organism studied; row order is not kept.

Genes (219): KCNIP2, CDHR5, TFR2, KLHL29, CDKN2D, CDH17, DYNC2I1, THOP1, ESYT2, RPTOR, MAP6, PACS2, BTBD18, CEP170B, RORC, EVPL, CSNK2B, MEGF6, XXYLT1, NOTCH4, SEPTIN11, ARHGEF10, SPARCL1, SLC3A1, MCC, CFAP77, FBXL6, GAK, CTDSP1, NXN, ESRRG, RAB15, LRP8, PPM1F, QDPR, RSPH10B2, IDO2, MGAT4B, DCAF15, MLANA, ENTPD4, DPYSL5, B4GALNT3, KRT82, MYLK, ABCC2, TSPAN11, CENPF, LRRC47, PDE11A, ACSF2, TDRKH, TARS3, GLMP, HTR3A, FAM181A, GSTO1, SYNPO, TNFRSF8, ABTB3, CSF1R, POLRMT, ADARB1, CST11, GPANK1, CETN3, GPSM3, FAAP20, RGS16, NCAM1, FOXM1, ADAMTS12, EDEM1, TBX15, NIP7, UBXN1, PRKAR1B, ALX4, CAMSAP3, EEFSEC, ZNF282, MLC1, CHURC1-FNTB, RNF4, C1QL2, FBXL7, CLBA1, PODNL1, HDAC4, PCDH9, TRPM1, PTPRS, PARD3, ADGRF3, PRKCA, AMOTL2, GALNT2, EVC2, DIS3L, EHMT2, FBXW11, PLEKHG5, DLGAP2, MFSD6, PHF7, ZNF268, SLFN13, GIGYF1, SPATA46, KLK7, ATCAY, NAALADL2, GNG5, SMUG1, PDIK1L, PPP5C, ERGIC1, MTMR14, ABCA13, MAP3K4, GUF1, SGMS1, COG8, ETV1, PTOV1, CARD19, TBXAS1, PTPRN2, SP100, ATP2C2, CSF2RB, TGFA, OR6C1, ALG1L2, LPL, UPK1B, RPP38, ST6GALNAC4, SYT17, DPYD, RORA, DUXA, ANO1, HAND2, RPS6KA2, PLPPR3, DLC1, TRPM3, SHANK2, MYH11, DAPK1, NDE1, NINJ2, TJP2, AJAP1, FBXO10, KCNE1, TBC1D24, TOX2, HMCN2, AAK1, TBC1D16, OR5B21, RSPH10B, ASIC2, OBSCN, PLCB1, ITPK1, PPM1L, TP63, P4HTM, FTO, CYP26B1, RABGEF1, GOLGA3, LRIT3, RALGDS, EML6, EHMT1, PDZD2, PLK5, C1orf226, SLC25A10, RSRC1, CPT1A, MICALL2, SCAMP5, IL2RA, ERP27, ST6GAL1, DTNA, SLC52A2, NRXN1, ADAMTSL3, CWF19L1, SGK1, PRELID2, KRT1, RYR2, KCNT1, IFT81, DNMT3L, RHBG, GLI2, KDM4D, TLE1, CORO1B, KIAA1549L, PARP14, SKI, STK32C, PAQR5, UCK1, SCNN1A, KRABD2, MEIS2, PLD2, SH3RF3, GRID1
Column: 42003_2023_5690_MOESM4_ESM.xlsx-Data_2-Unnamed_7
Caption: scDNAm data to construct DNAm signatures amenable to bulk data and perform deconvolution (Fig. **1)**  Supplementary Data 1–9

Genes (35): EDEM1, PMS1, CYP26B1, STK32B, TAFA5, CACNA1G, AHNAK, DLC1, CHRNE, TNXB, MAPK7, ADAMTS1, SQSTM1, ST6GAL1, STK11, YTHDC2, OSBPL6, RIMBP2, AFF1, SASH1, ALDH4A1, RORA, POLN, CDC42EP3, BSG, ABCA7, SHANK2, FBXL7, CEP63, TBXAS1, SELENOO, TRH, JPH3, ATM, PAX2
Column: 42003_2023_5690_MOESM4_ESM.xlsx-Data_3-Unnamed_10
Caption: scDNAm data to construct DNAm signatures amenable to bulk data and perform deconvolution (Fig. **1)**  Supplementary Data 1–9

Genes (98): MSRA, SIGLEC11, APBA1, ANO3, CEP63, UBXN11, CAMTA1, TBXAS1, LPXN, JPH3, RERG, TRPV4, STK11, ALDH4A1, PUS1, VIPR2, ZBTB25, PNPLA7, FAM171A1, SHANK2, PCSK6, RPS6KA2, KRT5, TFR2, ABCG8, SCFD2, TRPM1, TMC5, GIGYF1, MGMT, PTPRN2, EML6, CACNA1A, NXN, STK32B, ZFTRAF1, PAX2, COX5A, AKAP19, HADHA, L3MBTL4, POLG, CDC42EP3, PHF21B, NBPF4, ZDHHC11B, PDCD1LG2, AGRN, PCDH9, OTOF, ARSI, BSG, NFAT5, AFF1, MAPK7, PRG2, SELENOO, PPIL2, POLN, KLHL29, CAMSAP1, VWA5B1, RNF130, ARIH2, LARS1, BZW2, SQSTM1, CACNA1G, NAALADL2, SETX, CHN2, OSBPL6, COL18A1, SGK1, PHF3, CFAP74, MSH2, NRXN1, YTHDC2, PPIAP59, FBXL7, TYW1, OGA, ST6GAL1, CDIN1, APP, IDUA, DLC1, AHNAK, TAFA5, MICALL2, AMPH, TPCN2, KDM4B, ANO1, TBC1D16, RIMBP2, NIBAN2
Column: 42003_2023_5690_MOESM4_ESM.xlsx-Data_3-Unnamed_11
Caption: scDNAm data to construct DNAm signatures amenable to bulk data and perform deconvolution (Fig. **1)**  Supplementary Data 1–9

Paper: PMC10762261
